Gene lists read by software from the paper's tables and supplementary files (Rummagene). Names were converted to human gene symbols, whatever the organism studied; row order is not kept.

Genes (8): GNRH1, RBM39, CCND2, LGALS4, ERG, HAL, ETV1, FASN
Column: 12885_2017_Article_3087.nxml--Unnamed_0
Caption: PCa MVs had statistically significant different levels compared to the control PNT2 MVs (Table **1**)  Top Commonly Regulated Genes between LNCaP MVs and PC-3 MVs vs PNT2 MVsGene SymbolUp-regulatedETV1FASNRBM39Down-regulatedCCND2ERGGNRH1HALLGALS4

Genes (19): HAL, RBM39, TIMP3, PTGS2, CCND1, SHBG, GPX3, EDNRB, IGFBP5, GNRH1, ERG, FASN, CCND2, ETV1, DKK3, IL6, PTGS1, FOXO1, LGALS4
Column: 12885_2017_3087_MOESM4_ESM.xlsx-Sheet1-Unnamed_0

Genes (11): SOCS3, NKX3-1, KLK3, PDLIM4, CDH1, TMPRSS2, MTO1, GSTP1, CAV1, TFPI2, TP53
Column: 12885_2017_3087_MOESM2_ESM.xlsx-Sheet1-Unnamed_0

Genes (18): EGR3, IGF1, TFPI2, PES1, NRIP1, CAMSAP1, NKX3-1, GSTP1, PTEN, TMPRSS2, CAV2, TNFRSF10D, AR, ZNF185, SLC5A8, CAV1, RARB, SFRP1
Column: 12885_2017_3087_MOESM3_ESM.xlsx-Sheet1-Unnamed_0

Paper: PMC5286827
